Paper: PMC13597417
Source: Rummagene, which extracts columns of genes from supplementary tables. Genes are given as human symbols even where the study used another organism, and not in the table's order.

Column: Table1.xlsx-S11-Unnamed_6
Genes (117): ACTA2, ACTL8, ADAM28, ADGRG3, ADGRL4, AGT, ANGPTL4, APOBEC3B, ASPM, C1QA, C1QB, C1QC, CALB1, CALB2, CAV1, CCL14, CCL3, CCNE1, CD163, CD2, CD3D, CD3E, CD3G, CDCA3, CEL, CENPA, CFAP90, CHD9NB, CLDN10, CLEC14A, CMTM2, CNTNAP4, COL6A1, COL6A2, CRHBP, CUX2, CXCR2, DNAH11, ELAVL2, EREG, FAM111B, FAM181A, FCGR3B, FCN3, FNDC10, FPR3, FRZB, G0S2, GABRP, GLYATL2, GNG8, GNLY, GTSE1, GZMA, GZMB, GZMH, H1-1, H1-2, H1-3, H1-5, H2AC13, H2BC7, H3C2, H3C8, HEPACAM, IGF2, IGFBP3, IL1R2, KIF20A, KLK6, KRT17, LILRB4, LRRC26, LRRTM4, MAG, MEOX2, MOG, MS4A7, MS4A8, MYCT1, MYL9, NDRG1, NDST4, NEUROG3, NOTCH3, NPPA, OSM, PBK, PHACTR3, PLP1, PLVAP, PRF1, PROM1, PRR11, PTCHD1, PTPRCAP, RASL11A, RELN, RGS5, RHOV, ROBO4, RUMY2, S100P, SCG2, SCGN, SLPI, SNAI2, STMN2, SYT10, TAGLN, TM4SF18, TMEM61, TREM2, VEGFA, VWF, ZNF536, ZNF726

Column: Table1.xlsx-S13-Table_S13_NicheNet_prioritized_ligands_and_receptors
Genes (30): B2M, BMP1, BMP5, BMP8A, BMP8B, CLDN11, COL27A1, COL6A2, COL7A1, CTSD, EDIL3, EFNA5, ENG, FGF14, FN1, GLG1, HLA-A, HLA-E, HSPG2, ICAM1, INHBB, INHBE, JAM3, LAMA5, LTBP1, NEGR1, NFASC, OCLN, RGMA, TGFBI

Column: Table1.xlsx-S13-Unnamed_1
Genes (70): ADM, AHNAK, AKAP12, ALDOA, ANKRD37, ANXA2, APOC1, APOE, ARC, ARL4C, CD68, CD74, CDKN1A, CITED1, CLIC1, CLU, CTNNAL1, DUSP2, EEF1A1, EGR1, EIF1, EMP1, EZR, FOS, FOSB, GADD45A, GADD45B, GDNF, GPRC5A, H3-3B, HK2, HSP90AB1, HSPA1B, ID4, IER2, IER3, IFI30, IFI6, IFITM3, JUN, JUNB, LAPTM5, LCP2, LDHA, LGALS3, MDK, MIDEAS, NFKBIA, NR4A1, NR4A2, NRCAM, NUPR1, PITPNC1, PLAUR, PTHLH, RPL3, S100A10, SAMSN1, SAT1, SERPINE1, SESN2, SLC2A3, TAGLN2, TIMP1, TNFAIP3, TPM1, TUBA4A, UBC, VIM, ZFP36

Column: Table1.xlsx-S14-Unnamed_2
Genes (6): COL1A2, COL4A5, COL4A6, FN1, THBS1, THBS3
